Paper: PMC11090294
Gene lists read by software from the paper's tables and supplementary files (Rummagene). Names were converted to human gene symbols, whatever the organism studied; row order is not kept.

Column: pone.0295109.s005.pdf-0-GeneName
Genes (17): USPL1, SPRYD7, FREM2, B3GLCT, BRCA2, NBEA, ATP7B, GPALPP1, POMP, HSPH1, WBP4, TNFSF11, AKAP11, COG3, RNASEH2B, SERPINE3, CKAP2
